Gene lists read by software from the paper's tables and supplementary files (Rummagene). Names were converted to human gene symbols, whatever the organism studied; row order is not kept.

Genes (23): GYPA, KRT17, CD38, PRKCA, CHEK1, PLAU, CCL2, KRT7, CCL4, TIMP2, TOP2A, PTH, CAT, PROS1, NR3C1, KRT16, LEP, IVL, PGR, IL6R, MDM2, CD44, ESR2
Column: RA-011-D0RA10529E.nxml--Unnamed_2
Caption: of regulated proteins with their Pa and Pi of both compounds is summarized in **Table 1**  Regulated proteins by andrographolide and 14-deoxy-11,12-didehydroandrographolideaModulated proteinsVDRCD14CLUARCD83ID1NPPBRAC1SMN2TNFRSF1ARAP1AKRT18CTSBGPX1KLK2PLATRARA

Genes (18): NOS2, GPX1, CLU, ID1, RAC1, AR, CD14, RXRA, RAP1A, KRT18, VDR, CD83, KLK2, TNFRSF1A, RHOB, RHOA, NPPB, RARA
Column: RA-011-D0RA10529E.nxml--Unnamed_5

Genes (18): CASP8, PTHLH, CHEK1, PRKCA, PTH, IL6R, FKBP5, LEP, IVL, MDM2, CCL4, KRT16, TOP2A, CCL2, KRT17, ESR2, NR3C1, TIMP2
Column: RA-011-D0RA10529E.nxml--Unnamed_8

Genes (17): RAP1A, TNFRSF1A, KLK2, CD14, RARA, AR, ID1, CLU, PLAT, GPX1, VDR, CTSB, KRT18, NPPB, SMN2, RAC1, CD83
Column: RA-011-D0RA10529E.nxml--Unnamed_11

Paper: PMC8694486
